Paper: PMC8774273
Gene lists read by software from the paper's tables and supplementary files (Rummagene). Names were converted to human gene symbols, whatever the organism studied; row order is not kept.

Column: cells-11-00183.nxml--Target_Gene_s
Caption: that drive inflammatory lung injury and vascular repair, including LEC viability and junction annealing (**Table 1**)  Regulation of lung endothelial cell injury and repair by hypoxia-inducible factor signaling pathways. HIF target genes in ECs regulate multiple aspects of LEC injury, including EC–EC junction integrity, EC viability and permeability, and EC proliferation and regeneration. For abbreviations, see the main textVE-cadherinVEGFVE-PTPHGFβ-cateninAng1/Tie2/NotchFoxM1Sox17EPCR
Genes (5): CDH5 PTPRB VEGFA PROCR HGF
